Paper: PMC5506438
Gene lists read by software from the paper's tables and supplementary files (Rummagene). Names were converted to human gene symbols, whatever the organism studied; row order is not kept.

Column: ACEL-16-672-s006.xlsx-S5-Unnamed_2; ACEL-16-672-s006.xlsx-S5-Unnamed_3
Caption: lifespan at 25 or 15 °C, respectively (Fig. S3, Supporting information; Tables 1 and **S5**)  Table S5 Summary statistics for C. elegans lifespan screen (Random gene set)  Click here for additional data file
Genes (41): ABHD5, ACIN1, AGT, ANOS1, CDK2AP1, CEBPD, CELSR3, CHMP6, CHODL, COA4, DBP, DEPDC5, DGCR8, DPH5, EIF3J, ERCC3, FAM20A, FES, GPSM1, HLTF, HMGB2, HOXB8, KDM1B, LAMC3, LPIN1, MARS2, MYH14, MYH3, NAXD, NUP85, PLAGL2, PPP2R3A, PROX2, RAN, RNF25, SMC4, TSLIG3B, TSPAN14, USP13, ZFP36L1, ZNF467

Column: ACEL-16-672-s004.xlsx-S3-Unnamed_1
Caption: orthology to randomly selected human genes – the ‘Random gene set’ (Tables 1 and **S3**)  Table S3 C. elegans orthologs predicted based on randomly selected human genes  Click here for additional data file
Genes (60): ABHD5, ACIN1, AGPAT3, AGT, ANOS1, ATP5F1C, B4GALT6, CABP5, CDC37, CDK2AP1, CEBPD, CELSR3, CHMP6, CHODL, COA4, DBP, DEPDC5, DGCR8, DMC1, DPH5, EIF3J, ELOA, ERCC3, FAM20A, FES, GPSM1, HLTF, HMGB2, HOXB8, KCNA10, KDM1B, LAMC3, LPIN1, LRRTM2, MARS2, MEIOC, MYH14, MYH3, NAXD, NUP85, PCDHGA4, PLAGL2, PPP2R3A, PRKAR2A, PROX2, RAN, RNF182, RNF25, SHANK1, SLC39A2, SMC4, TBL2, TMEM150A, TPD52L3, TSLIG3B, TSPAN14, TXNDC2, USP13, ZFP36L1, ZNF467

Column: ACEL-16-672-s002.xlsx-S1-Unnamed_1; ACEL-16-672-s002.xlsx-S1-Unnamed_2
Caption: with significant meta‐analysis P‐values ranging from 1.98 × 10−59 to 1.62 × 10−577 (Table **S1**)  Table S1 125 human genes most significantly differentially expressed in CHARGE aging study  Click here for additional data file
Genes (124): ABLIM1, ABTB3, ADGRG1, ADRB2, AGMAT, ANXA1, APOBEC3H, ATF7IP2, ATIC, ATM, ATP2B4, BACH2, BCL11B, BZW2, C1orf21, CACNA2D2, CAMK4, CCR6, CCR7, CD248, CD27, CD79A, CD84, CD8B, CEP41, COBLL1, CR2, CX3CR1, DENND11, DENND2D, DKC1, EDAR, EEIG1, ELOVL4, EPHX2, ETS1, F2R, FAM117B, FBL, FCGBP, FCMR, FCRL6, FGFBP2, FLNB, FOXO1, GPR18, GRAP, GZMA, GZMB, GZMH, HOOK1, HSP90AB1, ID3, IFT38, IGFBP3, IL7R, IMPDH2, ITM2C, JCHAIN, KLHL3, KLRB1, KYNU, LBH, LDHB, LDLRAP1, LEF1, LEPROTL1, LGALS1, LGMN, LRRN3, LTB, MCOLN2, MFGE8, MMP28, MYC, MZB1, NAA16, NBEA, NELL2, NKG7, NMT2, NOG, NOSIP, NT5E, NUAK1, NUCB2, OCIAD2, OSBPL5, OXNAD1, PAICS, PCED1B, PDE7A, PDE9A, PDGFD, PDGFRB, PHGDH, PIK3IP1, PPP2R2B, PRF1, PRR5L, PRSS23, PTPRK, RCAN3, RETREG1, RHOC, RPL22, SATB1, SCML1, SERPINE2, SIRPG, SLC16A10, SLC7A6, SPRY1, SUSD3, SYT11, TCF7, TGFBR3, THNSL1, TNFRSF25, TSPAN13, TTC38, TXK, VPREB3, ZSCAN18

Column: ACEL-16-672-s003.xlsx-S2-Unnamed_1; ACEL-16-672-s003.xlsx-S2-Unnamed_2
Caption: elegans orthologs corresponding to 61 of the 125 human candidate genes (Tables 1 and **S2**)  Table S2 C. elegans orthologs predicted based on CHARGE human candidate genes  Click here for additional data file
Genes (61): ABLIM1, ADRB2, ANXA1, ATIC, ATM, ATP2B4, BCL11B, C1orf21, CACNA2D2, CAMK4, CR2, DKC1, EEIG1, EPHX2, FBL, FCGBP, FLNB, FOXO1, GRAP, GZMH, HOOK1, HSP90AB1, IFT38, IMPDH2, ITM2C, KLHL3, KLRB1, KYNU, LDHB, LEF1, LEPROTL1, LGALS1, LGMN, LRRN3, MCOLN2, MMP28, NAA16, NBEA, NELL2, NMT2, NOSIP, NUAK1, NUCB2, OSBPL5, PAICS, PCED1B, PHGDH, PPP2R2B, PTPRK, RCAN3, RHOC, RPL22, SATB1, SERPINE2, SLC16A10, SLC7A6, SYT11, TCF7, TSPAN13, TTC38, TXK

Column: ACEL-16-672-s005.xlsx-S4-Unnamed_2; ACEL-16-672-s005.xlsx-S4-Unnamed_3
Caption: knockdown of 36 (43.9%) increased lifespan at 25 °C (Figs 1 and S2; Table **S4**)  Table S4 Summary statistics for C. elegans lifespan screen (CHARGE gene set)  Click here for additional data file
Genes (59): ABLIM1, ADRB2, ANXA1, ATIC, ATM, ATP2B4, C1orf21, CACNA2D2, CAMK4, CR2, DKC1, EEIG1, EPHX2, FBL, FCGBP, FLNB, FOXO1, GRAP, GZMH, HOOK1, HSP90AB1, IFT38, IMPDH2, ITM2C, KLHL3, KLRB1, KYNU, LDHB, LEPROTL1, LGALS1, LGMN, LRRN3, MCOLN2, MMP28, NAA16, NBEA, NELL2, NMT2, NOSIP, NUAK1, NUCB2, OSBPL5, PAICS, PCED1B, PHGDH, PPP2R2B, PTPRK, RCAN3, RHOC, RPL22, SATB1, SERPINE2, SLC16A10, SLC7A6, SYT11, TCF7, TSPAN13, TTC38, TXK
